Source: Rummagene, which extracts columns of genes from supplementary tables. Genes are given as human symbols even where the study used another organism, and not in the table's order.

Genes (7): VEGFA TNFSF10 HGF CRP MIF IL18 IL6R
Column: supplementary_tables_tgr_ddz155.xlsx-Table_S1-Table_S1_List_of_inflammatory_biomarkers_and_Mendelian_randomization_instruments
Caption: analysis to investigate associations between 11 circulating inflammatory biomarkers (cytokines or cytokine receptors (18–23); **Supplementary Material, Table S1**  Click here for additional data file

Genes (7): CRP CXCL10 TNFSF10 IL18 HGF IL6R VEGFA
Column: supplementary_tables_tgr_ddz155.xlsx-Table_S1-Unnamed_2
Caption: analysis to investigate associations between 11 circulating inflammatory biomarkers (cytokines or cytokine receptors (18–23); **Supplementary Material, Table S1**  Click here for additional data file

Genes (6): VEGFA MIF IL6R HGF IL18 CRP
Column: supplementary_tables_tgr_ddz155.xlsx-Table_S3-Table_S3_Table_of_results_from_conservative_Mendelin_randomization_analysis
Caption: analysis to investigate associations between 11 circulating inflammatory biomarkers (cytokines or cytokine receptors (18–23); **Supplementary Material, Table S1**  Click here for additional data file

Genes (5): TNFSF10 IL18 HGF CXCL10 VEGFA
Column: supplementary_tables_tgr_ddz155.xlsx-Table_S4-Table_S4_Table_of_results_from_liberal_Mendelin_randomization_analysis
Caption: analysis to investigate associations between 11 circulating inflammatory biomarkers (cytokines or cytokine receptors (18–23); **Supplementary Material, Table S1**  Click here for additional data file

Paper: PMC6859431
